Paper: PMC10135965
Source: Rummagene, which extracts columns of genes from supplementary tables. Genes are given as human symbols even where the study used another organism, and not in the table's order.

Column: biomedicines-11-00997.nxml--Name
Caption: lower confidence limit ≥ 0.7 and could be considered valid predictors of shunt dependency (**Table 1**)  Acceptable predictors of hydrocephalus measured by the Olink 96 inflammation panel. Inflammatory markers with AUC values above 0.7. AUC: area under the curve; CI: confidence interval; SD: standard deviationSCFOPGLAP TGFβ1Flt3LFGF19CST5CSF1
Genes (5): CSF1 CST5 FGF19 KITLG TNFRSF11B
